Paper: PMC12641709
Source: Rummagene, which extracts columns of genes from supplementary tables. Genes are given as human symbols even where the study used another organism, and not in the table's order.

Column: pathophysiology-32-00057.nxml-Table_4-Gene
Genes (20): JAZF1, REL, IL12B, RBPJ, AIRE, TNFAIP3, SAMD9L, PXK, AFF3, TREX1, LY96, IKZF3, IL6ST, ITGA2, ABCC2, IL18, IL6R, DNASE1L3, PRKCQ, IRAK1
